Paper: PMC8979208
Source: Rummagene, which extracts columns of genes from supplementary tables. Genes are given as human symbols even where the study used another organism, and not in the table's order.

Column: fnut-09-830283.nxml--Unnamed_1
Genes (5): AHSG, APOA5, APOC3, CETP, CYP7A1

Column: fnut-09-830283.nxml--Unnamed_4
Genes (11): APOA1, APOA5, APOE, CETP, FABP2, FASN, LEPR, LIPC, LPL, MLXIPL, PPARG
